Paper: PMC8566985
Gene lists read by software from the paper's tables and supplementary files (Rummagene). Names were converted to human gene symbols, whatever the organism studied; row order is not kept.

Column: Data_Sheet_1.docx-0-Symbol
Caption: and age-matched controls. The detailed information of the controls and patients is shown in **Supplementary Table 2**  Click here for additional data file
Genes (25): CXCL2, ATF3, EGR1, SOCS3, IL1B, TNF, CD83, RGS1, FOSB, CD69, PTGS2, G0S2, FOS, JUN, TNFRSF17, CLEC4C, DUSP2, NFKBIA, OSM, PPP1R15A, IER3, EIF5A, TNFAIP3, NR4A2, CXCL8
